Gene lists read by software from the paper's tables and supplementary files (Rummagene). Names were converted to human gene symbols, whatever the organism studied; row order is not kept.

Genes (6): C5 C6 C7 C3 C2 C4A
Column: main.pdf-5-Unnamed_0; main.pdf-6-Unnamed_0; main.pdf-8-Unnamed_0; main.pdf-10-Unnamed_0; main.nxml--Unnamed_0
Caption: The best criteria values and calculated subtraction for the first alternative are presented in **Table 8**  The best criteria values and calculated subtraction for A1[μP(x), vP(x)]C1C2C3C4C5C6C7C8

Paper: PMC10245262
